Paper: PMC7284038
Gene lists read by software from the paper's tables and supplementary files (Rummagene). Names were converted to human gene symbols, whatever the organism studied; row order is not kept.

Column: MGG3-8-e1248-s001.doc-1-Gene_name
Caption: block. Different LD thresholds (r2 between 0.1 and 0.8) were tested (detailed in Figure **S1**)  Supinfo  Click here for additional data file
Genes (23): TOMM40, TIMD4, BCAM, ANKDD1B, SUGP1, APOC1, MYBPHL, ABO, ABCG8, SMARCA4, CELSR2, HPR, APOC4, FADS2, LDLR, CILP2, APOE, PCSK9, NECTIN2, APOB, DNM2, USP24, HMGCR

Column: MGG3-8-e1248-s001.doc-2-Unnamed_0
Caption: block. Different LD thresholds (r2 between 0.1 and 0.8) were tested (detailed in Figure **S1**)  Supinfo  Click here for additional data file
Genes (12): TOMM40, ABCG8, PCSK9, BCAM, APOE, CILP2, HMGCR, LDLR, CELSR2, ABO, APOB, SUGP1
